Paper: PMC4659207
Source: Rummagene, which extracts columns of genes from supplementary tables. Genes are given as human symbols even where the study used another organism, and not in the table's order.

Column: 12711_2015_169_MOESM1_ESM.docx-8-Symbol
Genes (29): ANAPC15 ARAP1 ARHGEF17 ART1 ATG16L2 CHRNA10 CLPB FAM168A FCHSD2 FOLR1 FOLR2 FOLR3 IL18BP INPPL1 LAMTOR1 LRRC51 NUMA1 NUP98 P2RY6 PDE2A PGAP2 PHOX2A RELT RHOG RNF121 RRM1 STARD10 STIM1 TOMT
